Paper: PMC10987584
Gene lists read by software from the paper's tables and supplementary files (Rummagene). Names were converted to human gene symbols, whatever the organism studied; row order is not kept.

Column: 42003_2024_6097_MOESM1_ESM.pdf-1-Antibodies
Genes (6): METTL3, GPX4, GAPDH, YTHDC1, FAM120A, SLC7A11
